Gene lists read by software from the paper's tables and supplementary files (Rummagene). Names were converted to human gene symbols, whatever the organism studied; row order is not kept.

Genes (22): SH3D19, PTPRZ1, INPP4B, EEA1, WASL, ZBTB20, GNG12, KLHL24, SKAP2, AFF2, CYBRD1, MXRA7, SLC16A7, RPS27L, PPP1CB, FOXN3, FMO3, USP53, CRYAB, FMO2, CHPT1, ZEB1
Column: 12041_2020_1233_MOESM2_ESM.xlsx-44_lung_up_eQTL-SYMBOL; 12041_2020_1233_MOESM2_ESM.xlsx-44_lung_up_eQTL-Gene
Caption: Supplementary material 2 (XLSX 3205 kb)

Genes (14): ZBTB20, PTPRZ1, JMJD6, SKAP2, INPP4B, CYBRD1, WASL, CRYAB, FMO3, USP53, PPP1CB, FMO2, CHPT1, MXRA7
Column: 12041_2020_1233_MOESM2_ESM.xlsx-44_lung_up_eQTL_Fst_05-Unnamed_3
Caption: Supplementary material 2 (XLSX 3205 kb)

Genes (58): VSIG4, ENO1, HP, F5, SLC16A1, FUCA2, TMTC1, PKMYT1, NRG1, GAS2L3, TMTC2, TBC1D2, GTSE1, ANXA2, ANG, CENPW, CTSL, SCIMP, PSEN2, OAS1, SLFN11, ANKLE1, MS4A4A, KPTN, FLVCR2, C2, GRB10, CKS2, MTHFD2, TCN2, MYOF, SLC39A11, SLC38A7, SLITRK4, ANXA5, CAPNS1, HDLBP, ASGR2, TP53I3, MT1E, MCM2, NAGA, CENPU, PAQR4, RASGEF1B, SLC22A16, UAP1L1, RNASE2, CYFIP1, MARCO, SLC1A5, BIRC5, KNL1, CCR2, FCRL5, AK2, RAB20, ERAL1
Column: 12041_2020_1233_MOESM2_ESM.xlsx-116_blood_up_eQTL-SYMBOL; 12041_2020_1233_MOESM2_ESM.xlsx-116_blood_up_eQTL-Gene
Caption: Supplementary material 2 (XLSX 3205 kb)

Genes (48): SF3B6, CYFIP1, KREMEN2, RAB20, ANO7, FCRL5, HDLBP, ANKLE1, BIRC5, BABAM1, SLC1A5, HP, PAQR4, ANXA5, PHETA2, HPR, PSEN2, SCIMP, MS4A4A, MYOF, SLC39A11, RNASE4, F5, ERAL1, TCN2, C2, CTSL, KPTN, NRG1, GRB10, CKS2, CAPNS1, FUCA2, CENPU, NAGA, AK2, OAS1, FLVCR2, MT1E, TMTC1, SLC22A16, MCM2, ANXA2, MTHFD2, PKMYT1, ASGR2, TP53I3, CCR2
Column: 12041_2020_1233_MOESM2_ESM.xlsx-116_blood_up_eQTL_Fst_05-genes
Caption: Supplementary material 2 (XLSX 3205 kb)

Genes (44): ATF5, EMC1, PPIA, SFTPD, SLC25A21, NPC2, VPS11, TPSAB1, COMT, CRTC3, TRMT1, PPIH, ENO1, JAKMIP1, NUP98, AKAP9, NUP58, RRP9, BRD4, SIGMAR1, BRF1, GCC2, UBAP2L, GLA, CYB5B, GDF15, ACAD9, NUP210, VKORC1, INTS4, PABPC4, TBCB, PCNT, MDN1, RAP1GDS1, ERMP1, DPY19L1, POLA2, SRP72, TIMM10, ZC3H18, RBM28, HYOU1, BAG6
Column: 12041_2020_1233_MOESM2_ESM.xlsx-82_blood_up_eQTL-SYMBOL; 12041_2020_1233_MOESM2_ESM.xlsx-82_blood_up_eQTL-Gene
Caption: Supplementary material 2 (XLSX 3205 kb)

Genes (36): MDN1, TXNRD2, HMBS, TPSAB1, RAP1GDS1, PCNT, SRP72, C21orf58, CRTC3, EMC1, POLR2I, HYOU1, DPY19L1, AKAP9, JAKMIP1, IL17C, PGPEP1, BRD4, GCC2, COMT, ZC3H18, SLC25A21, PPIH, POLA2, INTS4, LRRC25, SFTPD, ACAD9, PABPC4, BRF1, VPS11, UBAP2L, NUP210, CYB5B, NUP98, GDF15
Column: 12041_2020_1233_MOESM2_ESM.xlsx-82_blood_up_eQTL_Fst_05-Unnamed_3
Caption: Supplementary material 2 (XLSX 3205 kb)

Genes (49): HSBP1, NDUFB9, SRP54, MFGE8, NUP62, RAB8A, PRKACA, LCP1, TMEM97, TUBGCP3, SLC30A6, PPIL3, MPHOSPH10, MCL1, FKBP1A, POLR2B, IL17RA, COQ8B, NIN, TOR1A, CAMLG, GOLGA7, NUP214, CUL2, RAB2A, NDUFAF1, TRIM59, USP13, HOOK1, LARP4B, REEP5, GNG5, AP3B1, FBXL12, BZW2, TBCA, GHITM, RPS20, ACADM, ALG8, SLC44A2, CHMP2B, DDAH2, RTN4, RIPK1, RHOA, EIF4B, FAM8A1, TYSND1
Column: 12041_2020_1233_MOESM2_ESM.xlsx-81_blood_down_eQTL-SYMBOL; 12041_2020_1233_MOESM2_ESM.xlsx-81_blood_down_eQTL-Gene
Caption: Supplementary material 2 (XLSX 3205 kb)

Genes (50): C19orf67, COQ8B, AIF1L, SLC44A2, NDUFB9, RAB2A, FAM8A1, NUP153, AP3B1, MPHOSPH10, LCP1, RTN4, HSH2D, GNG5, TRIM59, RIPK1, CHMP2B, ACADM, PPIL3, HOOK1, C9orf78, PRKACA, USP13, NDUFAF1, MFGE8, HSBP1, RHOA, NUMBL, NUP214, TMEM121B, TYSND1, BZW2, TATDN1, REEP5, ALG8, SAR1A, ITPKC, SRP54, MTSS1, FKBP1A, CUL2, RPS20, HAPLN3, IL17RA, TUBGCP3, SMC4, NLRC4, TOR1A, RAB8A, NUP62
Column: 12041_2020_1233_MOESM2_ESM.xlsx-81_blood_down_eQTL_Fst_05-Unnamed_3
Caption: Supplementary material 2 (XLSX 3205 kb)

Genes (7): CCR9, MAGEE1, ITM2A, TPM2, CORO6, ZNF830, UPK3B
Column: 12041_2020_1233_MOESM2_ESM.xlsx-14_down_eQTL-SYMBOL; 12041_2020_1233_MOESM2_ESM.xlsx-14_down_eQTL-Gene
Caption: Supplementary material 2 (XLSX 3205 kb)

Genes (44): CHIC2, PPP1CB, SYTL4, PRKAA2, INPP4B, CYBRD1, GNG12, EVA1C, GADD45A, FMO3, PCNP, SH3D19, FMO2, MXRA7, FOXN3, H2BC5, CCNG1, ZEB1, SEC62, SLC16A7, CHPT1, SETBP1, CNN3, PTPRZ1, OSBPL8, RARB, POF1B, EFHD1, ZBTB20, RPS27L, CRYAB, NFIA, GRAMD2B, TCEAL4, AFF2, EEA1, AFG2A, KLHL24, PCGF5, TSPAN8, SKAP2, USP53, MUC16, WASL
Column: 12041_2020_1233_MOESM1_ESM.xlsx-Supplementary_Table_1-Up-regulated_genes
Caption: Supplementary material 1 (XLSX 357 kb)

Genes (116): TUBG1, TBC1D2, MARCO, SNX8, MYOF, MAFB, TPST1, FCRL5, PAQR4, ADAP2, PKMYT1, CDCA5, CKS2, ERAL1, ELL2, MRPL37, CD163, GTSE1, STT3A, ZWINT, SLC22A16, TROAP, CYFIP1, NRG1, HP, PRDM1, KIF15, SKA1, SMARCD3, MATCAP1, OAS1, C3AR1, C2, CTSL, EIF4G1, MS4A4A, SLC39A11, DDIT4, SLC43A3, TP53I3, ZBTB32, SLC38A7, KNL1, ANXA2, NDUFS7, E2F2, MCM2, PSEN2, SCIMP, SLC1A5, ASGR2, TMTC1, TCN2, CENPW, LHFPL2, ANXA5, NCAPH, H1-10, RNASE2, GAS2L3, NIBAN2, MTHFD2, KIF2C, VDAC1, RAB20, SLITRK4, VSIG4, DTL, SORT1, AK4, FLVCR2, MT1E, EXO1, ANKLE1, RASGEF1B, FUCA2, CCR2, RGS16, ANG, UAP1L1, CIT, CAPNS1, TICRR, EZH2, KIFC1, CTSD, KPTN, RRAS, KIF18B, MARCHF1, AK2, ACO2, CENPU, TMTC2, F5, SLC16A1, ENO1, AREG, CDCA8, MYDGF, NAGA, RRM2, TIMP1, ADA2, ORC1, RAB13, ESPL1, BIRC5, CXCL10, LGALS1, BUB1, GRB10, PCK2, PYCR1, SLFN11, HDLBP
Column: 12041_2020_1233_MOESM1_ESM.xlsx-Supplementary_Table_1-Unnamed_1
Caption: Supplementary material 1 (XLSX 357 kb)

Genes (82): AKAP9, TPSAB1, JAKMIP1, TRMT1, ENO1, MOV10, PIGO, CISD3, BRF1, CIT, NDFIP2, NUTF2, PABPC4, UBAP2L, PMPCA, GDF15, HMOX1, TIMM10, CYB5B, PCNT, PPIH, ERMP1, PPIA, BAG6, ACAD9, CHEK2, TIMM10B, NDUFAF2, ITGB1, DNAJC11, CRTC3, RRP9, TIMM29, PRIM2, EEF1A1, CHPF, IRF3, SFTPD, NPC2, NUP98, CLIP4, VKORC1, ATF5, MDN1, STOM, SIGMAR1, DPY19L1, COMT, PTGES2, ARF6, ECSIT, MRPS5, KPNA2, NUP210, NSD2, POGLUT3, TARS2, TLE5, HYOU1, TBCB, CCDC86, CEP250, RAP1GDS1, BCL2, MNAT1, RBM28, TCF12, BRD4, ZC3H18, GCC2, EMC1, FAM162A, GLA, STOML2, INTS4, POLA2, MRPS2, SLC25A21, NUP58, VPS11, SRP72, TERF1
Column: 12041_2020_1233_MOESM1_ESM.xlsx-Supplementary_Table_1-Unnamed_2
Caption: Supplementary material 1 (XLSX 357 kb)

Genes (6): CCL4, CXCL8, IFNG, VEGFA, CCL3, TNF
Column: 12041_2020_1233_MOESM1_ESM.xlsx-Supplementary_Table_1-Unnamed_3
Caption: Supplementary material 1 (XLSX 357 kb)

Genes (14): MT-ND6, ZNF830, CCR9, CMTM2, NOG, ITM2A, IL7R, UPK3B, CORO6, C16orf54, TPM2, SPON1, BCL11B, MAGEE1
Column: 12041_2020_1233_MOESM1_ESM.xlsx-Supplementary_Table_1-Down-regulated_genes
Caption: Supplementary material 1 (XLSX 357 kb)

Genes (81): TUBGCP3, LARP4B, RAB14, REEP5, TRIM59, TOR1AIP1, ERP44, DDAH2, TBCA, TMEM97, EIF4B, NIN, RAB2A, SLC30A6, DCTN2, MPHOSPH10, IL17RA, FAM8A1, PRKAR2A, ALG8, TYSND1, USP13, ATP5MG, BZW2, NLRX1, OCIAD2, ATP6V1A, RAB18, TOR1A, NDUFAF1, NGLY1, NDUFB9, ARL6IP6, CUL2, CAMLG, AP3B1, ACADM, GNG5, CEP135, RAB8A, GHITM, RNF41, HOOK1, EXOSC5, HSBP1, RTN4, CHMP2B, CHMP2A, NGDN, SRP54, RAB10, RCAN3, NUP62, RHOA, DPH5, FKBP1A, RALA, FASTKD5, RAE1, RPS20, LCP1, MFGE8, NUP214, GNB1, RIPK1, COQ8B, PRKACA, GOLGA7, SDF2, HDAC2, SLC44A2, POLR2B, RAB5C, PPIL3, FBXL12, SLC46A3, CSNK2A2, EIF4E2, MCL1, MACROH2A2, VPS39
Column: 12041_2020_1233_MOESM1_ESM.xlsx-Supplementary_Table_1-Unnamed_6
Caption: Supplementary material 1 (XLSX 357 kb)

Genes (63): TUBG1, NAGA, CXCL10, CXCL8, F5, GDF15, MUC16, NDUFAF2, NDUFB9, CCR2, VKORC1, SFTPD, RALA, MT-ND6, PRKAA2, HMOX1, PPIA, BAG6, NDUFAF1, BIRC5, ANXA2, AREG, PTPRZ1, TNF, VDAC1, CCR9, IL7R, BCL2, SYTL4, HP, BRD4, CCL4, COMT, ANXA5, IL17RA, CTSD, HDAC2, CCL3, ZEB1, VEGFA, FKBP1A, MT1E, E2F2, EIF4E2, NRG1, SLC22A16, CD163, NDUFS7, SLC1A5, ATP6V1A, TPSAB1, MCL1, CHEK2, CAMLG, EZH2, SIGMAR1, IFNG, ANG, POLA2, RRM2, ITGB1, RARB, CTSL
Column: 12041_2020_1233_MOESM3_ESM.xlsx-Sheet1-search_term; 12041_2020_1233_MOESM3_ESM.xlsx-Sheet1-match_term; 12041_2020_1233_MOESM3_ESM.xlsx-Sheet1-gene
Caption: Supplementary material 3 (XLSX 26 kb)

Paper: PMC7584866
